Paper: PMC5727913
Gene lists read by software from the paper's tables and supplementary files (Rummagene). Names were converted to human gene symbols, whatever the organism studied; row order is not kept.

Column: v1.xml-Table_2-Gene
Genes (13): CYP11B2 REN PRKCQ AGT XPNPEP2 SLCO1B1 ABO BDKRB2 KCNIP4 ACE MME CYP2C9 ETV6
